Source: Rummagene, which extracts columns of genes from supplementary tables. Genes are given as human symbols even where the study used another organism, and not in the table's order.

Genes (71): ADD2 ALAS2 AP2M1 ATCAY CACNA1I CAMK2G CBX3 CCM2 CCT4 CFHR2 CLEC2B CRLS1 CTNNBL1 CYP8B1 CYTH4 DERL3 DGCR6L DNM3 DPEP1 EDN2 EPHA5 EPPK1 FADS1 FOXA3 GPR65 GPR68 HEBP1 HMX1 IL17D ISCU KCNA7 KCNJ14 KCNQ2 KLRK1 KRT8 LSM2 MAD2L1 MAP4K3 MED18 MED27 MLANA MT1B NCOA6 NEDD4L NGEF NRN1 PDAP1 PDE9A PEBP4 PIAS1 PKD2 PLN POLR2L PPP1R11 PRDX3 PTPN13 RAC1 RETNLB RPS4X SF3B3 SH3GL3 SLC67A1 SOX10 TBL1XR1 TESC TET1 TNIK TP53 USH1G VEGFB ZW10
Column: 1471-2164-11-S5-S3-S1.xls-Sheet1-ENTREZGENE_OFFICIAL_SYMBOLS_WITH_PUBMED_ABSTRACTS
Caption: The initial gene terminology comprised **1**  Additional file 1EntrezGene official symbols with PubMed abstracts and their aliases classified by the algorithm. Description of data: 73 randomly chosen official gene symbols that produced text corpora of PubMed abstracts and their aliases. Aliases were classified by the algorithm as “synonyms”, “ambiguous”, “aliases with PubMed abstract but not passing the filters”, or “aliases without PubMed abstracts”  Click here for file

Genes (24): ACTR8 ALG13 BTBD16 C15orf40 CDH26 FBXO17 FYRD1 GOT1L1 H2AC17 H4C11 IER5L IFT27 KIF19 MAST4 PHF20L1 PP2D1 QRICH2 STK31 TBC1D32 TDRP TIMM17B ZFYVE26 ZNF358 ZNF564
Column: 1471-2164-11-S5-S3-S2.xls-Sheet1-ENTREZGENE_OFFICIAL_SYMBOLS_WITHOUT_PUBMED_ABSTRACTS
Caption: The initial gene terminology comprised 100 EntrezGene official gene symbols and 4**2**  Additional file 2EntrezGene official symbols without PubMed abstracts and their aliases. 27 randomly chosen official gene symbols that did not produce text corpora of PubMed abstracts, and their aliases. Aliases were classified as “aliases with PubMed abstract but not passing the filters”, or “aliases without PubMed abstracts”  Click here for file

Paper: PMC3045796
